Paper: PMC4128765
Gene lists read by software from the paper's tables and supplementary files (Rummagene). Names were converted to human gene symbols, whatever the organism studied; row order is not kept.

Column: pone.0105859.s003.docx-0-key_genes
Caption: Third, Figure S4, Table S3 and **Table S4**  Key genes of IBD associated gene loci as described by Jostins et al. [35] included in the set of upregulated genes in the LEL model but not in UC vs. normal control according to Granlund et al  Click here for additional data file
Genes (11): CD40, CSF2, FOSL1, FYN, ICAM1, NFIL3, NFKB1, REL, STAT4, TNFAIP3, UCN2
